Gene lists read by software from the paper's tables and supplementary files (Rummagene). Names were converted to human gene symbols, whatever the organism studied; row order is not kept.

Genes (17): FURIN, IFNG, CXCR6, HLA-G, ICOS, FOXP3, CD69, HLA-E, CD8B, GZMB, IDO1, IFITM3, CD4, CTLA4, CD68, NCAM1, FLT3LG
Column: 41467_2025_59408_MOESM1_ESM.pdf-0-CD28

Genes (49): GLB1, FAF1, DDX60, GPR18, GZMA, HIF1A, DOCK1, FOXP3, GNLY, ERI2, FGFR2, EBI3, HLA-B, GSTT1, GHR, DPP7, HBEGF, EFEMP1, ENO1, EIF4E3, HLA-DMA, GPR183, HIPK2, DHX58, DCBLD2, FAS, GABBR1, DPP10, FYN, HDAC1, DOCK2, GZMB, ENG, EPSTI1, GPR132, GPRC5A, FLT3, GCH1, EIF2AK2, FASLG, EREG, FKBP1A, HLA-A, HLA-C, ENOX1, FES, EP300, HLA-DMB, FPR1
Column: 41467_2025_59408_MOESM1_ESM.pdf-1-Unnamed_0

Genes (44): IDO1, ID2, HFE, HLA-DRA, HLA-DRB5, IFIT2, IFNB1, HLA-G, IFI16, IFITM2, IFI44, HLA-DOA, ICAM1, HLTF, IFI35, HMMR, HLA-E, HLA-F, HLA-DQB1, HLCS, IFNA2, ICOS, IFI44L, IFNA1, HLA-DPB1, IFNGR2, IFITM3, IFIH1, ID3, IFIT3, IFNL2, HSD17B2, HLA-DPA1, IFNGR1, ID1, ICOSLG, HLA-DQA1, IFNL3, IFITM1, HMBOX1, HLA-DRB1, IFNL1, IFIT1, HPGD
Column: 41467_2025_59408_MOESM1_ESM.pdf-1-Unnamed_1

Genes (49): IRF2, IRF3, IL7, IL4, IL2RG, IL6, IL23R, IL24, IL22RA1, IRF4, IL38, IL18RAP, IRF1, IL17A, IL12A, IL12B, IL17F, IL7R, IL21R, IL15, IL18R1, INHBA, IL18BP, IL10, IRF8, IL17RA, IKZF1, IL21, IL1A, IL18, IL15RA, IL9, IL6R, CXCL8, IL22RA2, IGSF11, IL9R, IRF5, IL23A, IL20RB, IL4R, IRF7, IL13RA1, IL10RA, IL1B, IL1R1, IRF6, IDO1, IL2RB
Column: 41467_2025_59408_MOESM1_ESM.pdf-1-Unnamed_2

Genes (46): JAK1, IRGM, LILRA1, LRP1, ISG15, ITGA2, LILRB5, ITGB2, IRF9, ITGB6, LTA, LILRA4, ITGA3, JAK2, LILRA3, LILRA6, LILRB3, LIF, MDM2, MARCO, ITGA4, LAMP3, ITGB5, LYN, ITGA1, LILRA5, ISG20, ITGB1, LAMP1, LILRA2, ITGB3, ITGA5, ITGBL1, LILRB1, LILRB2, ITGB7, KLRK1, ITGB8, MDM4, KLF6, LCK, KIF1B, ITGAV, ITGB4, LILRB4, JAK3
Column: 41467_2025_59408_MOESM1_ESM.pdf-1-Unnamed_3

Genes (44): NOD1, NFKB2, NRAS, MMP1, NR1H3, NOX4, MSR1, MS4A4A, NR3C1, NR4A3, MMP8, NR1H2, NOX3, NOX5, NLRP3, MS4A6A, MMP7, NMI, MMP9, MVP, NFKBIA, NOX1, MS4A3, NCR1, CCL23, MMP2, NR4A1, NR2C2, NR4A2, NFKB1, NFKBIE, NCOA3, NCOR2, MS4A2, MMP3, MS4A4E, NAMPT, MET, MS4A1, NOD2, NFKBIZ, NDP, CYBB, NRBF2
Column: 41467_2025_59408_MOESM1_ESM.pdf-1-Unnamed_4

Genes (48): P2RY14, NSMCE2, PIAS4, PDCD1, PIAS1, OAS2, P2RX4, NRF1, P2RX7, PAXIP1, PRKAA1, OAS3, PRKAB1, PARP3, OASL, PIK3CD, PSMD5, PRKCQ, PRKAB2, PDCD1LG2, PML, PLAUR, PRKCH, PARP9, P2RY2, OAS1, NRK, PPARA, PDGFRB, PROKR2, PLA2G4A, PIK3R1, PARP1, PIK3R2, PIK3R3, PARP14, PRKCA, PIK3CB, PRKCZ, PIAS3, PDE4B, TNFRSF4, POMC, PARP12, PPARG, PSMD6, PIK3CA, PIM1
Column: 41467_2025_59408_MOESM1_ESM.pdf-1-Unnamed_5

Genes (48): RARB, S100A12, RAB5A, SELENOS, PSMD8, PTPN6, PTPN22, S100A3, RIPK1, PTPN11, PTPN2, SELP, RAF1, S100A2, S100A13, RARG, S100A1, RAP1B, S100A7, PTPN1, PTEN, S100A4, RORC, PSPH, PSMD9, RARA, RRAGD, RB1, RORA, RFXAP, SAA2, S100A11, S100A10, RIPK2, SAA4, SAMHD1, SAA1, SELE, RFXANK, RAB9A, METTL25B, S100A8, RAP1A, S100A9, SELL, RELA, S100A6, RELB
Column: 41467_2025_59408_MOESM1_ESM.pdf-1-Unnamed_6

Genes (32): SLC7A2, SLC39A3, SERPINE1, SLC6A1, SLC39A4, SLC4A4, SLAMF1, SIGLEC15, SERPINB6, SLAMF7, CD33, SLC30A1, SLC39A1, SLC38A1, SERPINB3, SIGLEC6, SLC2A1, SIPA1, SIGLEC9, SERPINB4, SERPINB8, SERPINC1, SLC11A1, SLC7A11, SLC4A1, SERPINB2, SLC7A1, SIGLEC1, SERPINB1, SLC4A3, SLC11A2, SLC4A2
Column: 41467_2025_59408_MOESM1_ESM.pdf-1-Unnamed_7

Paper: PMC12092689
